Paper: PMC12149315
Source: Rummagene, which extracts columns of genes from supplementary tables. Genes are given as human symbols even where the study used another organism, and not in the table's order.

Column: pcp-35-2-92.nxml-Table_2-Gene
Genes (20): ABCA13, TLR6, ASPN, PILRB, SMKR1, C6, CACNA1G, GHR, KRT15, ZNF492, KRTAP4-5, SERPINA10, NADK, CCDC42, RBM28, MIA2, MUC3A, DDX56, HEATR9, FBXO24

Column: pcp-35-2-92.nxml-Table_3-Gene
Genes (27): GRAMD4, TMEM214, INTS1, C16orf89, KRTAP4-5, ALDH4A1, DNAH17, CCDC171, PDE8A, ZFP36L2, PKD1, CHD7, PROX1, NHSL1, PPP3CB, MCF2L, SSTR5, PDZD2, CCZ1B, CACNA1G, FSIP2, CPLANE1, SUN1, NEDD9, GPR179, MAP2K5, TBC1D9B
